Paper: PMC8302667
Source: Rummagene, which extracts columns of genes from supplementary tables. Genes are given as human symbols even where the study used another organism, and not in the table's order.

Column: 41746_2021_Article_488.nxml--Gene
Caption: 6, and the results for the individual ethnic groups are shown in Supplementary Figs. 28–**3**  Genes showing significant association with at least one disease using LPC and PheRS with pre-selected phecodesLDLRNF2LMNAAPOBCHEK2CFTRCACNA1S
Genes (7): APOB CACNA1S CFTR CHEK2 LDLR LMNA NF2
